Source: Rummagene, which extracts columns of genes from supplementary tables. Genes are given as human symbols even where the study used another organism, and not in the table's order.

Genes (938): CCSER2, DHX9, MYB, FAM111B, GMPS, NUP107, CCDC167, MRPL57, ARL17B, FAF1, DNMT1, RGS16, TTC17, SLC35D2, CHRAC1, FUBP1, CREM, ISG20, ARHGAP26, CKAP2, PKMYT1, PIF1, TMPO, HNRNPA2B1, IKZF3, SPIDR, ATP10A, DEPDC1, RNASET2, XRCC6, PAN3, CKS2, DKC1, ANP32B, GPR171, CALM3, RRM1, MT-ATP8, PDE3B, CCDC34, CLASP1, PSMB10, HMGB3, MAD2L2, KDM7A, S1PR1, AURKA, MAML2, ENTPD1, SMARCB1, PHLDA1, HNRNPA1, SIK3, MBD5, SET, TIMELESS, DOCK10, MASTL, HLA-DRA, RRAS2, PLPP1, IFI27L1, CDC14A, SNTB1, SKA3, RAD51B, DENND4A, CDKN3, POLE4, ARPC4, MCM2, CEP85L, UQCC2, XRCC2, LSM2, H2AC21, PSIP1, CENPE, VDAC1, ARL3, PSMA4, EBP, MRPL52, RAD51AP1, TAF15, SGO2, FBXL17, TYMS, LEPROTL1, WDHD1, H2AC14, TMEM160, H4C8, ARID5B, MAZ, SNRPD3, NDUFB1, SUMF1, FBXW7, DPYD, KNTC1, H3C7, ORC6, ESCO2, NABP2, ZEB2, LIMA1, HSPB1, IFIT1, MRPS16, PSMA2, HERC1, RHEB, IMMP2L, TIMM10, DIAPH3, H2AZ2, CBR3, ASF1B, KIF11, MCTP2, HTATSF1, TTK, USP25, WBP4, BST2, GLRX5, DCXR, BLOC1S1, CAMK2D, BTBD9, NUP50, EZH2, CD8B, NCAPH, GTSE1, IMPDH2, ARPP19, CXXC5, CAMK1, CTLA4, LMNB1, DOCK2, WWOX, COPRS, FOXM1, RTN3, RPS17, TRAT1, NUDCD2, NCOA2, ZFAND3, MED13L, NDUFA13, CEP57L1, CENPN, LSM3, TBC1D5, MCM8, FANCA, CENPF, DSN1, PACS1, PA2G4, PSMB6, OXCT1, EXOSC8, ZEB1, BARD1, COX8A, PRKCB, GOLIM4, HAT1, ATP8B4, ECI1, DNA2, CNTRL, IL32, E2F8, H1-1, SRSF3, GIMAP7, PCLAF, KMT5A, CBX3, RRP7A, HADH, DTYMK, CTSB, CDCA3, VIM, SIRPG, KIF20A, KIF2C, ATAD2, CCNB1, LAG3, SNRPB, SUPT16H, CBLB, RIPOR2, SUPT3H, SNRPE, FDPS, POLR2L, RANGAP1, CAMK4, CISD2, KLF2, IFT25, LPP, LMBR1, DUSP4, NCR3, MT-ND6, MPHOSPH9, BRD8, CTNNB1, HMGXB4, NCAPG2, MTHFD2, PTTG1, ATXN1, GINS2, ARB2A, PITPNC1, CAMKMT, HMGN1, ASPM, DYNC2I2, FUT8, DHFR, CKS1B, HNRNPD, NDUFAF3, TNFRSF4, MRPL51, UHRF1, CEP128, CCDC18, DEK, SAMD3, COMMD4, PTMS, CDC45, IL7R, YEATS4, CDC20, ARHGEF3, NRM, KHDRBS1, SPATS2L, UBTF, MRPL27, AOAH, H2AC16, KIF14, ZBTB20, HLTF, H2BC15, TUBA1B, ANAPC11, RFWD3, TEDC1, ASCC3, IER2, CMC2, H2AC15, IFNAR2, TIPRL, RASA2, CLSPN, NBL1, STXBP5, EIF4A2, ICMT, COX5A, NUP62, CKAP5, ATP5F1C, MTFR2, MAML3, CEP295, SLC25A11, MAD2L1, VCP, CSF1, CCNA2, RRM2, ILF3, ACYP1, DSCC1, ATAD5, UBB, KIFC1, CD8A, BUB1B, PRKCH, CAVIN3, CENPK, MMS22L, ETFB, WDR1, UBE2C, MYO7A, SGO1, CD4, PSMD2, ALYREF, DEPDC1B, FABP5, TOPBP1, LSM5, BCAS3, NUF2, ANXA1, E2F2, RFX7, H1-2, H1-4, MCM10, SAC3D1, FKBP11, MGAT4A, RPS4Y1, TRADD, RABGAP1L, PARPBP, VBP1, HNRNPF, MIF, FOXN3, CCL5, CD109, SMOX, WDR7, TALDO1, PLCL2, PXMP2, CENPH, PKM, KPNB1, MACROH2A1, SRSF2, ACOT7, CIT, SCML4, CSF2, FEN1, KLF12, COX17, STK4, POLR2A, KDM4C, LAYN, COP1, NCALD, TNFRSF18, ANAPC15, RBM8A, PAXX, MIS18BP1, MND1, TMEM106C, DBF4, EPB41L2, NENF, FANCI, CTSH, PCNX1, GPR155, OIP5, VPS8, MEA1, PPIA, PHGDH, MAP2K2, OXNAD1, TADA3, STAT4, CARHSP1, AHI1, PPM1G, PRC1, H1-10, MSH2, MZT2B, GNLY, CENPL, AHCYL1, DIPK1A, FBXO5, BRI3BP, TRNAU1AP, CDKN2D, AURKB, BAZ1B, ELOVL1, PSMC3, PSMD1, LYST, ZWILCH, ADGRE5, H2AC20, YWHAE, KIF18B, PPDPF, HAUS1, ELMO1, NASP, TC2N, ATP5MC1, CCL3, HP1BP3, PCED1B, SLA, ACAT2, CEP55, ACTG1, DBI, CD74, AKR7A2, PLK4, CDC25C, MRPL11, H3C8, FAH, WDR70, GZMB, CBX5, CDCA7, AP2S1, DTL, IFI6, BANF1, KHSRP, NUTF2, BOLA3, PIP4K2A, SLC27A2, PPFIBP1, H4C3, GNG5, SFPQ, SIVA1, CKAP2L, GUSB, H3C2, TOMM5, KIF20B, ATP5IF1, SMC1A, LEF1, POLD3, SSH2, MT2A, PRIM1, ALDH3A2, DAZAP1, AP1S2, EIF4G1, KDM6A, GINS1, TUBB4B, ITFG1, CTNNAL1, C9orf40, HMGB1, MCM7, RNASEH2B, CRIP1, PMF1, BLM, HNRNPH3, RABAC1, ZCCHC7, ANP32A, BRIP1, RTN4, AOPEP, NUDT1, PFN1, ACYP2, SZRD1, GZMA, NCAPG, TRIOBP, SCCPDH, ACTL6A, ASB2, HAUS8, TUBA1C, SMYD3, EPB41, RABL6, CDKN2C, CLIC3, SMURF2, HNRNPL, KNL1, SPDL1, LIG1, F5, MAP3K20, PATJ, PNRC1, CIP2A, FCHSD2, HLA-DRB1, PPP1R16B, RHOC, MCMBP, TOP2A, CDCA8, PRKCQ, HNRNPM, FIBP, ITGB1BP1, SNRPA, SMC4, PARP8, E2F1, DDX11, C21orf58, MTHFD1, TRA2B, H2AC17, ZGRF1, KIF21A, IL10RA, CENPU, MXD3, CCDC91, SLC25A1, TEX30, GIMAP1, MCM3, NSMCE2, CDK1, ODF2, EXT1, SAE1, TIMM8B, CCL20, ITPR2, POLQ, ITCH, TRIM28, TDG, SNRPG, STMN1, HINT2, NCAPD3, SMS, H1-3, H2AC11, SPAG5, SLC2A3, ARHGAP15, NUP37, TPX2, ZNF609, NUCB2, MCM5, CHST11, ICOS, KIF23, CDK17, RNASEH2C, TRIP13, HJURP, SLC25A5, RMI2, POLE3, PCNX2, CDT1, H2AZ1, NDC80, CCNF, NEIL3, CPAP, ANP32E, RAD51C, CCNB2, RAD21, CHAF1A, ITGAE, HNRNPA0, H2BC9, MAF, EIF4A3, NAP1L1, CENPQ, ZWINT, KIF22, GAPDH, INCENP, TTF2, MKI67, GLO1, ROMO1, CTSW, RANBP1, ANLN, TUBB, TOX2, STIP1, H2AC12, DDX39A, KPNA2, BACH2, SNX9, TMED8, MIS18A, VTI1A, CENPA, CENPX, GAB2, RBMX, TUBG1, MYEF2, TROAP, CALR, PPP6R3, SRSF7, XRCC5, FKBP1A, GGH, TXNIP, UBE2S, CTCF, VDAC3, IL26, CENPW, TUBA4A, ENPP1, PSMA6, UBALD2, GPSM2, BABAM2, HIRIP3, SAMD1, BRCA1, OSBPL3, N4BP2L2, HNRNPR, RAN, CCT7, IFI16, ATP8A1, EXOC4, TNIK, CCL4, BUB1, ITK, SFMBT2, WDR76, TFDP1, PCNA, MCM6, PTMA, NOP56, VRK1, COX20, SIPA1L1, H3C10, DCTN3, STIM1, CARD11, FAM111A, PRR11, ILF2, SMC2, ACAA2, BCL2L12, SQLE, CASK, SOS1, CDKAL1, CCT5, GPAA1, ARMC1, NUCKS1, FGFR1, ITGB3BP, SRSF10, GSTP1, BTG1, ARHGEF39, CDK4, SPC25, PGP, TMEM167A, CEP152, RALY, CSE1L, RCC2, RCCD1, ZNF367, SNRNP25, PRPSAP1, KIF18A, PICALM, RFC5, YBX1, EIF5A, SNRPF, ANKRD17, PAICS, ARPC1B, PPP1CA, HDGF, JPT1, SORL1, HNRNPAB, TIMP1, HSP90AA1, H1-5, DUT, UQCRQ, TRAPPC6A, TPM4, NME1, TUBA1A, HLA-DPB1, RBBP8, NUSAP1, LBR, PAG1, GMNN, SKAP1, ANKRD44, PRKCA, PSMB2, SNRNP40, HMMR, PARP1, RBBP7, H4C5, MICOS10, IL17A, PGAM1, H3C3, LSM4, GEN1, VPS29, DNAJC9, HMGB2, TK1, PRDX3, CDCA4, NSD2, LDHA, SMC3, MYBL2, MZT1, ACTB, ADK, BUB3, CD83, SSRP1, UBE2T, CALM2, TIGIT, INPP4B, GGCT, ENO1, CENPM, MAP3K5, HELLS, SNRPD1, CHEK1, SPC24, SASS6, WBP11, IDH2, CCDC14, GIMAP4, KRTCAP2, NELL2, NEK2, RACGAP1, NONO, FBXO11, ACADVL, MLLT3, MRPL16, LY96, YWHAQ, VDR, TRIM8, ATP5MF, DLGAP5, SRP9, SACK1D, TCF12, CDK2AP2, KLRB1, TNFSF8, SRRT, SLFN12L, CCAR1, MBNL1, PIK3R5, IL4I1, TACC3, ZDHHC12, TPRKB, CHTOP, PBK, HPRT1, PHF19, AMBRA1, CDCA5, VKORC1, XKR6, KIF15, SHCBP1, SUZ12, CEP78, CDK5RAP2, RPA3, EMC9, PMVK, RFC4, RPL39L, LRBA, HADHA, PDIA6, VPS13B, MGME1, CDC6, ST6GAL1, SKA2, HSPD1, NKG7, STIL, PDS5B, RBPJ, ARHGAP11A, SKA1, LRR1, CYC1, PTBP1, HNRNPA3, GSTO1, HDLBP, XPO1, MTSS1, PSMD14, BRCA2, PTPRJ, HMGN2, CD55, ERN1, DDT, GNG2, NUDT21, CD82, CD59, GINS4, ARL6IP1, NHP2, FTL, RECQL, ZBED2, KIF4A, TXK, NEK7, SNRPA1, ZFP36L2, CDCA2, POP7, SLIRP, NAA38, NFKB1, POC1A, CACYBP, RAB8A, MDH1, TCF19, EML4, PRKDC, YWHAH, CREBRF, CD38, ITGA1, RDH10, PCNT, FANCD2, SHMT2, CTNNA1, H2AX, SH2D2A, PIK3IP1, USP1, FANCG, MELK, BIRC5, TPGS2, MCM4, MGAT5, RNF167, SNRNP70, COMMD3, ECT2, BCL2, JUND, POLR3K, BMI1, RFC2, IKBIP, MRPL37, CDC25B, PDE7A, NCAPD2, KANSL1, KNSTRN, CBX1, NCAPH2, SNRPC, IL2RA, HMGA1, STAG1, RBL1, PLK1, ABTB3, THEMIS, TPI1, H2AC13, WEE1, GRAP2, ARL15, RFC3, UTRN, MT1E, P4HB, SLC1A4
Column: 12916_2026_4783_MOESM2_ESM.xlsx-Table_S2-Table_S2_List_of_top_markers_of_different_T_cells_subpopulation; 12916_2026_4783_MOESM3_ESM.xlsx-Table_S2-Unnamed_7

Paper: PMC13063468
